Paper: PMC8449780
Source: Rummagene, which extracts columns of genes from supplementary tables. Genes are given as human symbols even where the study used another organism, and not in the table's order.

Column: 41420_2021_646_MOESM7_ESM.xlsx-Sheet3-Table_S1_Univariate_Cox_regression_analysis_of_overall_survival_for_costimulatory_molecule_genes
Caption: genes were significantly associated with the prognosis of ccRCC with P < 0.05 (Table **S1**)  Table S1
Genes (60): CD27 CD274 CD276 CD28 CD40 CD40LG CD70 CD80 CD86 CTLA4 EDA EDA2R EDAR FAS FASLG HHLA2 ICOS ICOSLG LTA LTB LTBR NGFR PDCD1 PDCD1LG2 RELT TMIGD2 TNF TNFRSF10A TNFRSF10B TNFRSF10C TNFRSF10D TNFRSF11A TNFRSF11B TNFRSF12A TNFRSF13B TNFRSF13C TNFRSF14 TNFRSF17 TNFRSF18 TNFRSF19 TNFRSF1A TNFRSF1B TNFRSF21 TNFRSF25 TNFRSF4 TNFRSF6B TNFRSF8 TNFRSF9 TNFSF10 TNFSF11 TNFSF12 TNFSF13 TNFSF13B TNFSF14 TNFSF15 TNFSF18 TNFSF4 TNFSF8 TNFSF9 VTCN1
